Paper: PMC3036095
Source: Rummagene, which extracts columns of genes from supplementary tables. Genes are given as human symbols even where the study used another organism, and not in the table's order.

Column: gmb-33-1-159.nxml--Gene_symbol
Caption: differentially expressed genes: 29 down-regulated and 38 up-regulated genes at a FDR < 0.05 (**Table 1**)  Genes differentially expressed in the U343 glioma cell line after cisplatin treatment (25 μM for 48 h) selected through SAM analysis (FDR < 0.05)LIMK2BCLXLTIMP2VDPCOG4RHOAOPCMLRQCD1ING1FLRT1COX4I1GTF3C1TBCDCALUMOCS2P4HBPASKFZD4SPOPCXCL10NFKBIEAP3S2DLX6DYRK3TBRG1AKAP7GNB1FUT8PAPOLAKCNV1CRADDARPP21SRPK2KCNIP4BTF3TNFRSF1OBRGS4CPLX2EIF4G1SEPT2IL10SFRS11APIPADAMTS1TAF4ULK2STAMGPR108MSX1RAB37NFRKBUSP38PCDH17MECP2TIAM1TUSC4POLR2KPSMA1SEMA6ACDH13NEK8RAD51CP2RX4TNFAIP1INSM1GTF3C4
Genes (63): ADAMTS1 AKAP7 AP3S2 APIP ARPP21 BTF3 CALU CDH13 CNOT9 COG4 COX4I1 CPLX2 CRADD CXCL10 DLX6 DYRK3 EIF4G1 FLRT1 FUT8 FYRD1 FZD4 GNB1 GPR108 GTF3C1 GTF3C4 IL10 ING1 INSM1 KCNIP4 KCNV1 LIMK2 MECP2 MOCS2 MSX1 NEK8 NFKBIE NFRKB NPRL2 OPCML P2RX4 P4HB PAPOLA PASK PCDH17 POLR2K PSMA1 RAB37 RAD51C RGS4 RHOA SEMA6A SPOP SRPK2 SRSF11 STAM TAF4 TBCD TIAM1 TIMP2 TNFAIP1 ULK2 USO1 USP38
